Paper: PMC10150294
Gene lists read by software from the paper's tables and supplementary files (Rummagene). Names were converted to human gene symbols, whatever the organism studied; row order is not kept.

Column: bcd-22-0086_supplementary_table_s1_suppst1.xlsx-Sheet1-Supplemental_Table_S1_Normalized_FPKM_values_from_RNA-seq_expression_profiling_of_RBPs_in_human_bone_marrow_HSPCs
Caption: Table S1 shows expression of RBPs in an RNA-sequencing data set of human bone marrow hematopoietic stem and progenitor subpopulations  Click here for additional data file
Genes (1418): RPS17, TIAL1, OAS2, L1TD1, ADAD2, DIMT1, RPL41, XPO1, NARS1, PRPF31, TNPO2, SNRNP70, SRSF9, HNRNPC, DDX39A, MRPS28, CEBPZ, UTP6, MTPAP, PARK7, RPL19, MSL3, PYM1, RBM38, SRRT, NPM2, RPL23A, FAU, MRPS9, EXOG, CRYZ, EXOSC10, EEFSEC, RPS19, RPF1, NXF3, TSLIG3C, TLR7, ARHGEF28, GTF2F1, TARS1, TXNL4A, NSUN4, SCAF8, RRP9, DUS3L, TNRC6A, ABT1, UBTF, IGF2BP1, RPS16, SKIC2, DDX5, POLR1G, SRSF7, RPF2, CNOT1, MIF4GD, HNRNPL, DNMT1, RPUSD1, THOC7, TGS1, GAR1, EXOSC8, PRIM1, SLIRP, ZC3HAV1L, EIF3J, LARP4B, INTS5, SUB1, RPL10, CPEB2, SF3B6, ZNF579, TRMT1L, SNRPC, LRRFIP2, SAFB2, NUFIP2, DHX34, RNPS1, RPL8, CNOT4, SRRM1, DCAF13, PUM3, EXOSC4, HINT3, RPP40, MRRF, UTP3, CELF4, CHTOP, RBMS2, ZC3HC1, NOL12, PCF11, NMD3, TOP3B, DARS1, PABPC3, RRP36, PTGES3, MRPS12, RIOK3, HNRNPUL1, YBX1, SMG7, MRPL13, ABCE1, GTPBP1, CARS1, LSM1, GCFC2, RPS18, RPS27A, PIH1D1, APOBEC3F, SMAD3, FASTKD4, STAU2, EIF5A2, DDX51, AGO1, RBM4B, DDX60, R3HCC1L, QTRT1, TUT1, PPIE, SSU72, MRPL17, WDR3, AFF1, GATC, MRPL32, MRPS17, PEG10, RBM6, FIP1L1, MRPS15, RRBP1, EIF2B3, DUS4L, NOC2L, PTRH2, MBNL1, PARP1, SNRNP48, LUC7L, RPUSD2, RPL22, MRPS18A, ZCRB1, PRKDC, RPS5, TDRD3, EWSR1, UBA1, SNRNP35, CSTF1, NPM1, DDX41, EEF1AKMT2, MRPS31, RBM7, YTHDC2, DDX25, MRPL12, TYW5, IGF2BP2, MPHOSPH10, LSM2, MTG1, PPP1R8, EIF1, RPLP2, ZC3H12A, SYMPK, ELAC2, NONO, TNPO1, DIS3L2, RCL1, MRPS5, DDX50, RBFOX3, TSEN15, SUGP2, ZC3H10, DDX59, MRPL57, NELFE, LSG1, DDX56, CCDC86, UBAP2, RPL27A, ZCCHC3, XRCC6, MRPL28, STRBP, YARS2, GNL1, PUM2, SMAD4, ZC3H12D, TRMT10C, ADAT1, RBM33, EEF1G, ATXN2L, SLC4A1AP, DGCR8, RTF1, RBM39, SNRPD1, RPL37, CPSF2, NOL3, DROSHA, PTBP2, WARS1, SNRPB2, LAS1L, PRPF3, PHRF1, C11orf68, LSM12, IFIH1, PIWIL2, CNOT7, POP1, DHX37, DCP1A, DDX28, MTO1, U2AF2, FXR1, ZC3H14, RBM17, USP39, RPL10A, SETD7, POP7, RSL1D1, BAZ2B, RBMX2, RPL7A, EEF2K, PARN, HARS1, TDRD6, DHX30, THRAP3, TRIT1, RALY, HNRNPH3, MRPL24, NXT1, BZW2, PABPC1L, WDR43, EIF4G3, SMAD1, PUS7L, SNRNP25, EIF4E3, MPHOSPH6, YTHDF3, EIF2A, NOP14, WARS2, RBM27, ZC3H13, MRPS21, RBM48, ENOX1, GTPBP10, LRRFIP1, CWC25, MSI2, RPS23, PDE12, FDXACB1, FUBP3, RBM19, MRPL2, FARSA, ZC3H8, ELAC1, AGO3, REPIN1, LCMT2, RRP12, UTP11, CCNT1, PABPN1L, PIH1D2, GTPBP2, YRDC, AUH, DENR, SMAD9, MRPL51, PURG, SNRNP200, MRPL37, RPS4Y1, KIN, HNRNPF, SCAF11, CWF19L1, PSTK, INTS6, MRPS2, TRIM21, NOP2, GTPBP3, HNRNPU, TXNL4B, HENMT1, BOP1, GEMIN5, ZFP36L2, SBDS, PHF5A, EIF4B, MRPL30, PAPOLG, U2AF1L4, DHX9, ZC3H11A, HEXIM1, RBM22, ARL6IP4, MRPL3, AKAP8L, SUPT5H, SUGP1, SNRNP40, DDX18, TUT7, TSR1, HNRNPR, FASTKD1, SAFB, PAIP2B, ADARB2, CDK5RAP1, EIF3M, LSM6, EXOSC9, GTPBP4, WDR12, MRPL19, CALR, SRBD1, TNPO3, RAVER2, MSI1, TRMT6, RBM11, HNRNPA2B1, ZC3H7B, HNRNPM, PLD6, IREB2, ENDOG, CCNT2, BYSL, CSTF3, TRMT2A, KHDRBS3, TSR2, RBM42, RPL28, DHX57, UPF2, RC3H1, NANOS3, NOP16, EIF1AX, CELF2, WDR46, EIF3I, SNRPE, PRR3, TCERG1, RBM43, POLR2D, NSUN3, IPO13, SPATS2, PPWD1, TRUB2, SCAF4, EIF2AK4, SAP18, FUBP1, RAVER1, DNAJC17, MAK16, NUCLEOLIN, RRS1, IMP4, TNRC6C, POLR2H, PTCD3, IPO9, DDX24, SIDT1, XPO4, EIF2AK1, GEMIN2, WRAP53, GPATCH4, UTP23, UPF3A, RARS2, C2orf15, MARF1, RPS2, DHX8, PDCD11, CELF5, RPLP1, REXO1, POLR2A, SF3B4, TNRC6B, HNRNPD, EIF3B, DAP3, UTP14A, RPL38, DHX58, AFF2, ISG20L2, RPL35, SON, MRPL39, DRG1, AKAP1, TTF2, NUFIP1, LSM11, PRPF18, RPS13, NOL9, RP9, G3BP2, KRR1, CELF1, RPL39L, NOA1, AGO4, TRIM25, MRM3, YARS1, GFM2, EIF2AK3, CLK1, IARS1, SF3B3, NAT10, CARHSP1, DRG2, DHX16, RRP1, RPL32, RPL6, RBM10, TRMT13, ZFC3H1, DNAJC21, CAPRIN2, ZNF768, TFAM, SFSWAP, TRNAU1AP, MRPL21, RNASEL, UPF1, LRRC47, PARP12, PAN3, RPL9, APOBEC3H, CIRBP, APOBEC3G, SCAF1, PPARGC1A, CCAR1, TSEN34, RNMT, MRPL22, SMAD5, RNASET2, EXOSC2, DHX15, BAZ2A, IFIT1, MRPS25, NCBP3, ZC3HAV1, HTATSF1, RBM3, NOCT, YTHDF1, RNF17, PRPF38B, PWP2, EEF1A1, MAGOHB, EARS2, DDX3X, EEF1B2, CALR3, DDX46, CNOT3, RPS25, SNRPD2, KPNB1, RPS15A, RANBP6, DUS2, POLR2B, RPS27L, SF3A3, RPL26L1, RPL3, XPOT, SRP54, TSR3, PRPF38A, ESS2, LSM10, MAEL, DYNLL1, PNPT1, NOL7, DHX36, WDR36, NOM1, MRPL27, DDX49, RIGI, PES1, TYW3, MRPL9, INTS6L, ZNF385A, NCBP1, ENOX2, DDX42, FTO, FXR2, NFX1, NARS2, PUS10, DHX33, CDC5L, PRPF19, INTS12, BMS1, RPUSD3, INTS8, EIF3G, NOC4L, PRPF39, SRSF10, RBPMS2, MRPS33, DHX29, RPS15, PIWIL4, RBM25, WDR83, CLK2, XRN2, IFIT2, MRPL16, DHX35, ELAVL3, EBNA1BP2, ALKBH5, METTL25B, PUS1, GPATCH1, EIF5B, XPO6, ZRANB2, NCBP2, CNOT2, ADAR, ZFP36L1, C1D, SART3, MTIF2, ZNHIT6, KHDC1, DKC1, NXF1, EIF2B4, EIF4H, ERI3, EIF4G1, LARP1B, KHDRBS2, PCBP1, PINX1, HNRNPAB, DDX19B, FBL, RPL5, ALKBH1, NOLC1, RNASEH1, SRSF6, SRSF4, RBM5, RO60, RPL26, IGHMBP2, MRPS27, DDX31, DDX27, PPARGC1B, SRSF12, EXOSC3, RPS14, SMAD6, POLR2J, RBMXL2, RPLP0, AQR, RPS28, NKRF, EIF4E, ZC3H3, LSM3, TARDBP, NOP9, TRMT112, AKAP8, LSM4, DDX19A, SRSF3, TARBP1, MTERF4, SNRPD3, TDRKH, DARS2, TRMT2B, PURA, MTRF1L, ZFR2, IPO4, RBM34, HELZ2, TFB2M, TDRD12, MRPS18C, DZIP3, APTX, ENDOU, PRDX1, ZFP36, ZC3H18, NOP53, RDM1, UPF3B, IPO8, RPS3A, RPS6, RPL35A, EIF2S2, RPS11, INTS3, ERN1, XPO7, URB2, MRPS22, EIF4ENIF1, RPSA, THG1L, PABPC1, MRPL40, PUSL1, DHX38, SYNCRIP, CSTF2, LSM14B, RPS29, AAR2, DDX21, KARS1, TBL3, RUVBL1, DDX3Y, NOL10, IGF2BP3, GLE1, TARS2, PTBP3, GTF3A, CMSS1, PTCD2, POP4, TRA2A, RPUSD4, RBM15, RNASEH2C, NUTF2, MRPL58, DHX32, SRP68, MEX3B, GEMIN7, HBS1L, MEX3D, UNKL, UTP15, RBM12B, STAU1, WDR5, MRPL11, PABPC4L, MRPL43, AGO2, EXOSC1, LARS1, EIF5AL1, ZC3H12C, GFM1, IPO5, RPL7, BZW1, HARS2, NSUN5, MEPCE, NIP7, RNASEH2A, TEP1, CPEB3, THUMPD1, DALRD3, RBM45, ETF1, EXOSC7, FRG1, POLDIP3, CDC40, TENT2, MRM2, EIF5A, ZCCHC9, AARS1, RPS3, PPIH, ACIN1, MTIF3, MARS2, RPS26, QRSL1, BCDIN3D, CASC3, ZFR, LARS2, ERI1, AFF3, RPL4, PSMA1, PRORP, NUDT16, MRPL14, RNF113A, ZNFX1, SECISBP2L, GEMIN8, SRPRA, MRPS34, SAMD4B, THOC2, ZMAT2, CNOT8, POLR2F, ELAVL2, POLR2J3, EIF2AK2, NSUN7, RPL14, CLK4, EIF4E2, RPL18, DZIP1, TLR3, EIF2B2, EIF3E, RPL13, IPO7, AIMP2, AARS2, CPSF7, TRPT1, LARP7, TSEN2, DCPS, SMNDC1, MBNL3, NHP2, SRPK2, POLR2I, TRMT5, ATXN1, EIF1B, PNRC2, GRSF1, MRPL18, MTREX, MCTS1, THOC3, RPS19BP1, LSM7, BICC1, TRMT10B, SRRM3, ELAVL4, WBP4, SWT1, METTL3, RNASE1, DNMT3B, LARP4, METTL1, ISG20, FTSJ1, LARP6, RPL29, CPSF3, EIF1AD, SMG1, SNUPN, RPS12, ENDOV, MATR3, ZCCHC7, NSA2, PAPOLB, GSPT1, DIS3L, DQX1, MRPL46, TARBP2, NOP56, LSM14A, CD2BP2, PLRG1, KHDRBS1, ACO1, RPS27, HNRNPA0, BRCA1, DAZAP1, TSEN54, OAS3, HABP4, WDR4, ZMAT5, ADARB1, SRSF11, EFTUD2, RBM20, EED, PPIL4, SRSF5, FARS2, SRFBP1, CWC27, GNL3, RIDA, TIPARP, ANKRD17, PRPF40B, NPM3, POP5, HEXIM2, REXO4, SRP9, MECP2, KHDC1L, THUMPD2, MAZ, CWC15, MYEF2, PHAX, DDX6, CRNKL1, RIOK1, TRIM71, CNP, XPO5, TRMT61B, R3HCC1, RPL34, ANKHD1-EIF4EBP3, TPR, DNAAF2, RPL31, TENT5A, ZC3H4, SMG8, SRP14, MRPL4, DDX10, SNRPF, RAE1, SLTM, UBAP2L, ATXN1L, SF3B1, NSRP1, RPP30, SNW1, THOC6, TFIP11, TENT4B, MRTO4, RPL7L1, RNF113B, PABPC4, PDCD4, MAGOH, USP10, FASTK, C1QBP, EIF3H, AFF4, GEMIN6, ZCCHC2, MRPL54, TRA2B, RBM41, MRPS26, INTS4, GATB, FMR1, FAM120B, RANBP17, ESRP2, IARS2, SARNP, PABPC1L2B, ZC3H12B, EXO1, CNOT6L, PRP4K, TENT4A, RNASE6, NOB1, SMG9, CHERP, EIF3A, ZMAT3, ZRSR2, PRPF4, PUM1, TRMU, CANX, CNBP, ILF2, RPL30, PABPC5, PNN, AEN, TDRD9, TEFM, MRPL23, RPL11, ERAL1, G3BP1, NUDT16L1, SMAD2, RPL39, LIN28B, MRPS11, PPIL3, ESF1, BRIX1, RPS9, RBM47, RRP1B, PATL2, EZH2, YBX2, NYNRIN, RBMS3, RPP38, SRSF8, RBMX, CTU2, SNRPA, MRPL50, MKRN2, CPEB4, LENG9, SUZ12, ANGEL2, ZCCHC17, R3HDM2, DBR1, MRPL48, ZCCHC24, EIF1AY, GNL3L, SYF2, POLR2K, MRPS30, TFB1M, DDX43, DYNC1H1, PDCD7, TDRD7, DIS3, SIDT2, RBM8A, LUC7L3, EIF2S1, TRDMT1, CWF19L2, NGDN, NOVA1, U2AF1, PTRHD1, RAN, TAF15, SNRNP27, SERBP1, PATL1, SRRM2, SHQ1, PUS7, METTL5, GPKOW, TSN, RSRC1, PCBP4, PIN4, SECISBP2, UTP18, TSLIG3B, ASH1L, ASCC1, MKRN3, SRP19, TYW2, ZGPAT, RPL22L1, RPL36AL, EIF4A2, VARS1, MRPS10, EIF4E1B, TRMT44, PQBP1, MOV10, PTRH1, NOP58, RPP25, PAIP1, MOV10L1, TST, ZCCHC14, DDX52, MRPL36, ABCF1, INTS11, SPATS2L, FCF1, ZNF239, RC3H2, MRPL15, SEPSECS, NOL11, STN1, OAS1, SF3A1, MEX3C, DCP2, SAMHD1, LARP1, MRPL35, DCP1B, ELAVL1, TYW1, TSNAXIP1, USB1, METTL14, NXT2, CPSF6, STRAP, SUPT6H, ANGEL1, RNGTT, HDLBP, FARSB, FASTKD3, SUPT4H1, CLASRP, MRPS23, KHNYN, SETD1B, XAB2, PABPC1L2A, SF3B5, NOP10, NUDT21, NUP153, URB1, UTP20, FAM120C, RARS1, PSPC1, RRP7A, CELF6, PPRC1, MKRN1, NOL8, RPL36, NOC3L, TSFM, SRSF1, CWC22, RNASE2, RPL21, INTS1, RPS24, CARS2, DDX1, SF3B2, PUF60, RPL37A, RTCA, MEX3A, MRPS16, EDC3, MRPS7, HNRNPH1, EIF3D, TUFM, TRUB1, FBXO17, CDK9, ERN2, RNH1, SF1, FASTKD2, YTHDF2, UNK, DZIP1L, MRPL1, KHSRP, RBM28, QTRT2, MRPL10, MBNL2, DDX17, EMG1, DDX23, MRPS14, CCDC59, APEX1, MRPL34, TRMT10A, HNRNPK, RBFOX2, DUSP11, RBM18, HEATR1, ERI2, YTHDC1, RBM23, RPL18A, R3HDM1, CLK3, CNOT6, DDX60L, MRPL41, MTFMT, IFIT5, RRP8, CNOT10, INTS10, RBM15B, SRRM4, EIF5, FBLL1, RPL23, FAM120A, DDX20, EIF2B1, NAF1, ZC3H6, UHMK1, RRP15, CPSF1, PRKRA, RBMS1, RUVBL2, REXO2, ZNF622, EEF1D, RIOK2, TRNT1, POLRMT, LRPPRC, TOP1, KGD4, TARS3, DEK, SRA1, RBPMS, MRPL45, NANOS1, SRSF2, GRWD1, RPL15, PSMA6, TERT, RPS7, XRN1, EIF2S3, SNRPA1, SETX, TRMT61A, MTRF1, THOC1, ZC3H15, EXOSC6, EIF3K, SF3A2, MRPS18B, RPS8, NSUN6, MRPL33, POLR2E, HNRNPA1L2, PCBP2, DNTTIP2, QKI, BUD13, EXOSC5, EIF3L, MRPL42, SNU13, SSB, DND1, EPRS1, LSM5, METTL2B, SFPQ, SPEN, SMAD7, NSUN2, GNL2, ILF3, EIF2D, POLR2L, MTRFR, PTBP1, PUS3, CAPRIN1, MRPL55, ZC3H7A, GUF1, CNOT11, MRPL52, AIMP1, MTHFSD, ZNF638, CPSF4, RPS4X, EIF4G2, PURB, SARS2, AGFG1, SURF6, ATXN2, VARS2, ZNF473, SLU7, SNRPG, DDX55, MRPS35, RPS20, MRPL20, SMG6, NOL6, CTIF, DUS1L, SART1, SAMD4A, IFIT3, RANBP2, ZNF346, IMP3, OASL, EIF2B5, HNRNPA3, NUP42, RPL12, TRIM56, ALKBH8, RPS21, MRPL44, EIF6, CACTIN, SREK1, GPATCH8, GSPT2, PSIP1, SPOUT1, PARP4, EDC4, URM1, TRMT11, TDRD10, SRP72, DICER1, RPP25L, RPL13A, TSLIG3A, BCLAF1, PRPF8, PAIP2, METTL2A, HELZ, CNOT9, THOC5, ADAT2, CAVIN1, MRPL38, SLBP, PA2G4, SMN2, BARD1, DDX47, CLP1, MRM1, GAPDH, CSTF2T, RBM44, TUT4, ALYREF, PARS2, UBA52, SNIP1, CTU1, TCOF1, HNRNPA1, PCBP3, DNAAF6, PRPF40A, RSL24D1, INTS9, KAT8, RPL27, RPL24, ZNF598, RNASE3, PNO1, RPP14, MRPL49, TIA1, DDX54, TRMT1, SND1, ZCCHC8, INTS7, EIF4A3, PRPF6, RBBP6, TAF9, PNLDC1, SMG5, THUMPD3, CPEB1, INTS2, FYTTD1, MRPL47, TOE1, SUPV3L1, LONP1, PPP1R10, SKIC8, APOBEC2, API5, PAPOLA, SETD1A, N4BP1, ZNF326, FUS, RBM26, POLR1E, GEMIN4, POLR2G, FTSJ3, NAA38, BCLAF3, RAMAC, RNASEH2B, SNRPB, EEF2, DHX40, U2SURP
